Paper: PMC11503326
Gene lists read by software from the paper's tables and supplementary files (Rummagene). Names were converted to human gene symbols, whatever the organism studied; row order is not kept.

Column: epigenomes-08-00037.nxml-Table_1-Human_Nearest_Gene
Genes (5): ATP2B2, CASZ1, KLHL35, NPAS3, SMOC1

Column: epigenomes-08-00037.nxml-Table_5-Human_Gene
Genes (6): ATP2B2, CASZ1, HOXA5, KLHL35, KSR2, NPAS3

Column: epigenomes-08-00037.nxml-Table_5-Human_Nearest_Gene
Genes (7): ATP2B2, CASZ1, KLHL35, KSR2, MOB2, NPAS3, SMOC1
